Source: Rummagene, which extracts columns of genes from supplementary tables. Genes are given as human symbols even where the study used another organism, and not in the table's order.

Genes (197): SNRPB HSD17B4 RPL5 SNRPA RPL14 SRP9 FLG LAP3 RPL6 SF3B6 RPS7 RPL3L KRT73 RPL7 RPLP2 HSPA9 ENO1 EEF1E1 DSP JUP SNRPE RPL13A SNRPD2 KPRP BAG2 RPL28 RPL37A RPS4X PKP1 KRT14 PPIA S100A9 EEF2 RPS12 RPS27A ACTB KRT19 RPL26 RPL11 FUS RPS13 RPL38 GRN RPL8 RPS3A CASP14 RPS16 HNRNPA1 SLC25A5 RPL30 EWSR1 CSTA HNRNPA2B1 S100A7 ACTC1 RPL10A GSDMA RPL12 RPL18 RPS25 FLNA SSBP1 RPS19 CALML5 RPL22 LANCL1 NUCLEOLIN RPS21 CLTC DDX5 SLC25A3 TFG RPL35 VCP LGALS3BP RPL34 YWHAZ KRT17 YBX1 H4C1 RPS23 TGM3 DDX3X RPL7A NONO DSG1 HNRNPU HBB HNRNPH1 EPRS1 FEN1 HBE1 RPL31 JCHAIN HNRNPR RPL27 ZMYM1 SNRPC RTCB EEF1A1 PRSS1 RPS15A KRT5 CUL2 FAU TUBB MYL6 RPLP0 RPL13 ELOC NPM1 SNRPF TRIM21 SFPQ HSP90AA1 RPL27A RPL4 RPL23 RPS28 PCMT1 AGK UBR5 SERPINB12 ERH RPS15 AMZ2 RPS11 POLR2H TXN RPS18 CHCHD3 HSP90AB1 RPL36 S100A11 TIMM44 ALB PATJ BLMH TIMM13 PHGDH FLG2 RPS27 HNRNPH3 SERBP1 HSPA1A CKMT2 HBA1 SNRPD3 DDX41 ATP5MG RPL15 PRDX1 RPS17 FAM133B RPS8 RPL32 KRT78 KLHDC10 PHB1 A2M PFN2 S100A8 H1-3 HNRNPM DCD RPL35A RPS10 RPL23A RPS26 SNRPD1 HSPA5 COXFA4 GAPDH RPS20 YWHAQ RPL17 HNRNPA3 RPL24 HSPA8 ARG1 RPS3 RTRAF DNAJC7 H2BC12 RPLP1 SBSN RPL18A KRT76 PSMB2 RPS14 CDSN MAGOHB HNRNPA0 PAM16 TUBA1B HSPD1 RPL36A
Column: mmc9.xls-Sheet1-Unnamed_2
Caption: Multimedia component 9

Paper: PMC9499988
